Paper: PMC5907153 (part 1 of 2)
Source: Rummagene, which extracts columns of genes from supplementary tables. Genes are given as human symbols even where the study used another organism, and not in the table's order.

Column: 12918_2018_530_MOESM1_ESM.xlsx-mod11sub1-x
Caption: one modules are enriched by GO terms, 25 modules are enriched by KEGG pathways, **1**  The identified modules. We listed all the identified modules. The second column in each sheet lists the gene names. (XLSX 337 kb)
Genes (87): AANAT, ABCD3, ACVR1B, ADAT3, ADRA1D, ALKBH7, ANKRD13D, APC2, ATN1, AVP, BAX, BBC3, BBLN, C19orf25, CAB39, CACNA1B, CCDC120, CCDC33, CEBPA, CMIP, COL20A1, CRTC1, CYP51A1, DES, DLG4, DMWD, DYRK1B, EN2, FBXL17, FOXD3, FRMD4A, GABRD, GFRA4, GJC1, GPR25, GRIN1, HCN4, HNRNPA2B1, HTR1A, KCTD18, KISS1R, KLC2, KRT3, KRTAP2-4, LCE2D, LHX1, LIG4, MAFK, MAP3K11, MAP4K3, MAST1, MEX3D, MON1B, MTM1, MYOD1, NFYC, NIBAN2, NOTCH3, NRSN2, OGFR, OTUD7A, PAK4, PEX10, PIK3C2A, PIP5K1C, PKN2, POLM, RCC1, SCAND1, SNCB, SOBP, SOX1, SRRM2, STIM2, SYN1, TCEA2, TINAG, TLX2, TNK2, TNXB, UTF1, WASHC2C, ZNF205, ZNF41, ZNF524, ZNF684, ZNG1A

Column: 12918_2018_530_MOESM1_ESM.xlsx-mod12sub1-x
Genes (66): ABCD4, ACTN1, ATP6V1D, BRF1, BTBD6, CALM1, CCDC88C, CCNK, CDC42BPB, CHMP4B, CHURC1, CINP, COQ6, CPSF2, DDX24, DGLUCY, DICER1, DYNC1H1, EIF2S1, ENTPD5, FBXO34, FNTB, FOXN3, GLRX5, GON7, GTF2A1, HECTD1, HIF1A, HSP90AA1, JAG2, KTN1, MAP4K5, MARK3, MAX, MLH3, MNAT1, MTHFD1, NIN, NUMB, PABPN1, PAPOLA, PNMA1, PPP1R13B, PPP2R5E, PSEN1, PTPN21, RCOR1, RDH11, RIOX1, RPS6KA5, SEL1L, SETD3, SIPA1L1, SIVA1, SNAPC1, SOS2, SYNE2, TDP1, TMED10, TRAF3, TRIP11, YY1, ZC3H14, ZFYVE1, ZFYVE21, ZFYVE26

Column: 12918_2018_530_MOESM1_ESM.xlsx-mod13sub1-x
Genes (21): AKAP9, ANKIB1, AP4M1, ATP5MF, ATP6V1F, BAIAP2L1, BRI3, BUD31, CPSF4, DMTF1, GATAD1, PMPCB, POLR2J, POM121, PRKRIP1, PTPN12, UBE2H, ZC3HC1, ZKSCAN1, ZKSCAN5, ZNF3

Column: 12918_2018_530_MOESM1_ESM.xlsx-mod14sub1-x
Genes (42): ABCB8, ABCF2, ACTR3B, AP1S1, ATP5MF, ATP6V1F, BCL7B, BET1, BRAF, BUD31, CBLL1, CHCHD3, CUL1, DNAJB6, FIS1, GSTK1, GTPBP10, IMPDH1, ING3, INSIG1, LRRC61, LSM8, NUB1, PDIA4, POLR2J, POT1, PRKRIP1, PUS7, RBM28, RBM33, RHEB, SCD, SLC25A13, SRPK2, SSBP1, TNPO3, TRRAP, VPS50, ZC3HC1, ZKSCAN5, ZNHIT1, ZP3

Column: 12918_2018_530_MOESM1_ESM.xlsx-mod16sub1-x
Genes (56): APH1A, ARHGEF11, ARHGEF2, ATF6, B4GALT3, BOLA1, CCT3, CHD1L, CLK2, COP1, COPA, COPS7B, DAP3, DARS2, DPM3, ENSA, FLAD1, GBA1, GPATCH4, HAX1, HDGF, IGSF8, MINDY1, MRPL24, MSTO1, NAXE, NCSTN, NIT1, NOTCH2, OTUD7B, PBX1, PBXIP1, PEA15, PFDN2, PI4KB, PIGC, PIP5K1A, PMF1, POGK, PSMD4, PYGO2, RAB13, RUSC1, SCAMP3, SCNM1, SF3B4, SLC25A44, SLC39A1, SNX27, SP2, SSR2, UBE2Q1, VPS45, VPS72, YY1AP1, ZNF687

Column: 12918_2018_530_MOESM1_ESM.xlsx-mod17sub1-x
Genes (111): AKAP8, AKAP8L, ALKBH7, AP1M1, AP1M2, ARHGEF18, ARMC6, ATG4D, BRD4, BRME1, CALR, CARM1, CCDC124, CD320, CDC37, CHERP, COPE, CRB3, DDX49, DNASE2, DUS3L, ECSIT, EIF3G, EPS15L1, FAM32A, FARSA, FBXL12, FBXW9, FDX2, FUBP1, GADD45GIP1, GATAD2A, GCDH, GTPBP3, HACL2, HOOK2, INSR, ISYNA1, KEAP1, KRI1, LSM4, MAN2B1, MAP1S, MAST1, MAST3, MCOLN1, MED26, MEF2B, MRPL34, MRPL4, MYO9B, NANOS3, NDUFA11, NDUFA13, NDUFA7, NDUFB7, PCP2, PDE4A, PGLS, PIK3R2, PRDX2, PRKCSH, QTRT1, RAB11B, RAB8A, RANBP3, REX1BD, RFX1, RFXANK, RPL36, RPS28, SIN3B, SMARCA4, SNAPC2, SSBP4, STXBP2, TIMM44, TNPO2, TPM4, TRIP10, TRIR, TRMT1, TYK2, UBA52, UBL5, UPF1, USE1, VMAC, WIZ, XAB2, YIPF2, YJU2B, ZNF101, ZNF136, ZNF177, ZNF266, ZNF317, ZNF333, ZNF414, ZNF426, ZNF433, ZNF439, ZNF440, ZNF490, ZNF557, ZNF558, ZNF559, ZNF562, ZNF564, ZNF625, ZNF763

Column: 12918_2018_530_MOESM1_ESM.xlsx-mod18sub1-x
Genes (13): ASS1, ASXL3, CDKN2B, CP, CXXC4, DPP10, DTNA, ELF3, LCN2, NOL4, PML, SEMA6A, TNFAIP2

Column: 12918_2018_530_MOESM1_ESM.xlsx-mod19sub1-x
Genes (882): A2M, ABCC3, ABI3, ABLIM3, ABR, ACAN, ACP5, ACSL1, ACSL4, ACTA1, ACTA2, ACTB, ACTG2, ACTN3, ACVRL1, ADAM12, ADAM19, ADAM9, ADAMTS12, ADAMTS4, ADAMTSL3, ADGRA2, ADGRL4, ADH1B, ADIPOQ, ADORA3, ADRA2A, ADRB2, AGTR1, AIF1, ALDH1A1, ALDH1B1, ALOX5AP, AMHR2, AMIGO2, ANOS1, ANTXR1, ANTXR2, ANXA2, ANXA5, ANXA6, AOC3, AP1S2, APBB1IP, APBB2, APOC1, APOD, APOE, AQP1, ARHGAP15, ARHGDIB, ARHGEF6, ARID5A, ARL11, ARPC1B, ARRB1, ASPA, ATF3, ATG4A, ATP6V1B2, AXL, B2M, BACH2, BAK1, BASP1, BATF, BATF2, BCAP29, BCAR1, BCHE, BCL11B, BCL6B, BDKRB2, BFSP2, BGN, BLNK, BMP1, BMP4, BST1, BST2, BTK, BTN3A1, BTN3A3, C1QA, C1QTNF2, C1QTNF3, C1QTNF5, C1QTNF6, C3, CA14, CACNA1C, CACNA1G, CADPS, CALCOCO2, CALCRL, CAMK1G, CAMK2D, CAPG, CARD19, CARD9, CASP10, CASP4, CASR, CAV1, CAVIN1, CBFA2T3, CBR3, CCDC102B, CCL13, CCL2, CCL21, CCL3, CCL5, CCL7, CCN2, CCR5, CCR6, CD180, CD2, CD244, CD247, CD27, CD28, CD300A, CD302, CD36, CD38, CD3D, CD3G, CD4, CD40, CD44, CD48, CD5, CD53, CD58, CD6, CD68, CD70, CD79A, CD79B, CD80, CD84, CD93, CDC42EP3, CDH11, CDKN1A, CDR2, CDV3, CEACAM1, CEBPE, CFLAR, CHD7, CHN1, CHRD, CIDEA, CLC, CLDN5, CLEC3B, CLEC7A, CLIC4, CLN8, CMTM3, CNN1, CNN2, COL10A1, COL11A1, COL14A1, COL1A1, COL1A2, COL3A1, COL4A1, COL4A2, COL5A1, COL6A1, COL6A2, COL8A1, COL8A2, COLEC12, COPZ2, CORO1A, CORO1C, COTL1, COXFA4L3, CPNE8, CREB3L1, CRISPLD2, CRLF3, CSF1, CSF3R, CTLA4, CTSC, CTSK, CTSZ, CXCL12, CXCL13, CXCL14, CXCL16, CXCL9, CYLD, CYP2J2, CYSLTR1, DAB2, DACT1, DBI, DCLK1, DCN, DDR2, DEF6, DENND1C, DERL3, DHX58, DIO2, DIRAS3, DLC1, DLG2, DLK1, DOCK10, DOCK2, DOCK4, DOCK8, DOK2, DOK3, DOK6, DPEP2, DPF1, DPYD, DPYSL3, DTX3L, DUSP3, DYSF, EAF2, EBF1, ECM1, EDEM1, EDIL3, EDNRA, EFEMP1, EGR2, EHD2, EIF2AK2, EIF5A2, ELK3, ELL2, ELN, EMILIN1, ENC1, ENOX1, ENTPD1, EPAS1, EPB41L3, EPHA3, ERG, ESAM, ESR2, ETS1, ETV1, ETV7, F13A1, F2R, FABP4, FAM114A1, FAM124B, FAP, FAS, FASLG, FBLIM1, FBLN1, FBLN2, FBN1, FBP1, FBXL7, FBXO6, FCAR, FCGR2A, FCMR, FCN1, FGD2, FGF1, FGF7, FGR, FHL5, FHOD3, FKBP14, FKBP15, FKBP5, FKBP7, FLI1, FLNC, FLT3LG, FMNL1, FN1, FOSL2, FOXF1, FOXF2, FOXL2, FOXP1, FRMD6, FSTL1, FYB1, FZD1, FZD7, GAB3, GADD45B, GAS7, GATA4, GBP1, GBP2, GBP5, GCH1, GEM, GFOD1, GFPT2, GFRA1, GHR, GIMAP4, GIMAP5, GIMAP6, GIMAP8, GJA1, GJB2, GK, GLI3, GLRX, GM2A, GMFG, GNA14, GNA15, GNB4, GNG11, GNG2, GNGT2, GPD1, GPX1, GPX3, GRAP, GRIA3, GRK5, GRM7, GRN, GUCY1A1, GZMK, HAND2, HAPLN1, HAVCR2, HBA2, HBB, HBD, HCK, HCLS1, HCST, HERC3, HERC5, HERC6, HERPUD1, HESX1, HEYL, HGF, HHEX, HIC1, HIVEP3, HK2, HK3, HLA-A, HLA-B, HLA-C, HLA-DMA, HLA-DMB, HLA-DPB1, HLA-DQA1, HLA-DRB5, HLA-E, HLA-F, HLA-G, HMCN1, HMGA2, HMOX1, HOPX, HPSE, HSD11B1, HSH2D, HSPA12B, HSPA6, HSPB3, HSPB7, HTR2A, HTR2B, HTRA1, HVCN1, ICAM1, ICOS, IFI16, IFI30, IFI35, IFI6, IFIT1, IFIT2, IFIT3, IFIT5, IFITM3, IFNB1, IFNG, IGF1, IGFBP4, IGFBP7, IKZF1, IL10RA, IL12RB1, IL16, IL17RA, IL18, IL1B, IL21R, IL24, IL2RA, IL2RB, IL2RG, IL33, IL4R, IL6, IL7, IL7R, INHA, INHBA, IRAG1, IRF4, IRF7, IRF8, IRF9, ISG15, ISL1, ITGA1, ITGA2B, ITGA4, ITGA5, ITGA8, ITGAD, ITGAL, ITGAM, ITGB2, ITGB5, ITGB6, ITK, JAK1, JAK2, JAM2, JAM3, JAZF1, KCND2, KCNE4, KCNMB1, KCTD10, KIF26B, KLF10, KLF2, KLF4, KLF6, KLF9, KLRD1, KRT81, KYNU, LAIR1, LAMA4, LAMB1, LAPTM5, LAT, LAT2, LAX1, LCK, LCP1, LCP2, LDB2, LDLR, LEP, LGALS1, LGALS2, LGALS3BP, LILRA3, LILRB1, LIMA1, LIPE, LITAF, LMO2, LOX, LOXL1, LOXL2, LPL, LRRK2, LSAMP, LSP1, LUM, LY86, LY9, LY96, LYL1, LYN, LYVE1, LZTS1, MAF, MAFB, MAN2A1, MAOB, MAP4K4, MAPRE2, MARCKS, MATK, MATN3, MBNL1, MC1R, MCAM, MCL1, MDFIC, MEF2C, MEOX2, MICAL1, MLKL, MLX, MMAA, MME, MMP1, MMP14, MMP2, MMP3, MMP9, MMRN1, MN1, MNDA, MOXD1, MPP1, MR1, MRAS, MS4A1, MS4A2, MSC, MSR1, MX1, MX2, MYADM, MYH11, MYH6, MYH7, MYL9, MYO5A, NAGA, NAIP, NAV1, NBL1, NCF1, NCF2, NCF4, NCK1, NCKAP1L, NCOA7, NCR1, NEDD4, NEGR1, NEK6, NFATC1, NFKB1, NFKBIE, NIBAN1, NID1, NID2, NINJ1, NKX3-2, NLRC4, NLRC5, NLRP12, NLRP3, NMI, NNMT, NOD2, NOG, NOL3, NPL, NQO1, NR1H3, NRP1, NT5E, NUAK1, NUPR1, OAS2, OASL, OAZ1, OLFML3, OPTN, OSBPL5, OSM, OSTF1, OSTM1, P2RX7, P4HA2, P4HA3, PAG1, PALLD, PALM2AKAP2, PAM, PAPSS2, PARP14, PARVA, PCDH7, PCSK6, PCYT1B, PDCD1, PDE4B, PDGFA, PDGFB, PDGFRA, PDGFRB, PDLIM2, PDLIM5, PDZRN3, PHACTR3, PHF11, PHLDB2, PID1, PIK3AP1, PIK3CD, PIK3CG, PIP4K2A, PITX2, PLA2G2A, PLAC9, PLAU, PLAUR, PLEK2, PLN, PLOD2, PLPP4, PLS3, PLSCR1, PLVAP, PMAIP1, PMP22, POU2AF1, POU2F2, PPARG, PPBP, PPEF1, PPIC, PPP1R12B, PPP3CC, PRDM1, PRF1, PRICKLE1, PRKACB, PRKD1, PRKG1, PROCR, PRR16, PSMB10, PSMB8, PSMB9, PSME1, PSME2, PTGDR, PTGER3, PTGER4, PTGIR, PTHLH, PTPN22, PTPRB, PTPRC, PTPRCAP, PTPRD, PTPRE, PTPRO, PXDN, PXDNL, PYCARD, PYHIN1, RAB11FIP5, RAB27A, RAB31, RAB3IL1, RAB8B, RAB9A, RABGAP1L, RAC2, RAMP3, RASGRF2, RASGRP3, RASL12, RASSF2, RASSF5, RCAN1, RCN3, RECK, RELB, RGS13, RGS16, RGS2, RGS3, RGS4, RGS5, RGS7, RHOBTB3, RHOG, RHOH, RHOJ, RIN3, RNASEL, ROR2, RP2, RPGRIP1, RSU1, RTN1, RUNX1, RUNX1T1, RUNX2, S100A10, S100A3, SALL4, SAMD3, SAMD9, SAMHD1, SAMSN1, SCG2, SDC1, SDC2, SDCBP, SEC23A, SEC24D, SELE, SELENOM, SELL, SELP, SELPLG, SERPINA1, SERPINA3, SERPINA6, SERPINB1, SERPINB8, SERPINB9, SERPINE1, SERPINF1, SFRP1, SGCD, SGIP1, SH2B3, SH2D1A, SH2D1B, SH2D3C, SH3BGRL, SH3BP4, SH3GLB1, SHE, SIGLEC5, SIGLEC7, SIPA1L2, SIRPA, SLA, SLA2, SLAMF1, SLAMF7, SLC12A4, SLC15A3, SLC16A3, SLC31A2, SLC43A2, SLC6A1, SLIT2, SMPD1, SNAI1, SNAI2, SOCS2, SOD2, SORBS3, SP100, SP110, SPARC, SPECC1, SPHK1, SPI1, SPP1, SRGN, SSTR2, STAB1, STAB2, STAR, STAT3, STAT4, STAT5A, STAT5B, STK10, STK17B, STOM, STX11, SULF1, SURF4, SV2B, SYNE1, SYTL2, TACC1, TAGLN, TAOK3, TAP1, TAP2, TBC1D10C, TBC1D2B, TBX21, TCF21, TCF4, TCP11L1, TDO2, TDRD7, TEK, TEX101, TFEC, TFPI, TGFB1, TGFB1I1, TGFB3, TGFBR1, TGM2, THBD, THBS1, THBS2, THY1, TIE1, TIMP3, TIMP4, TIPE2, TLR1, TLR3, TLR4, TMEM140, TMOD2, TNC, TNFAIP6, TNFRSF10C, TNFRSF11A, TNFRSF14, TNFRSF17, TNFRSF1B, TNFRSF21, TNFRSF4, TNFSF10, TNFSF12, TNFSF13B, TOR1B, TPM1, TPP1, TPSAB1, TRADD, TRAF1, TRAF3IP3, TRAT1, TRIM21, TRIM38, TRPC4, TRPC6, TSHZ3, TSPAN5, TUBB2A, TUT7, TXNDC15, UBASH3A, UBD, USH1C, USP18, VASH1, VCAN, VDR, VIM, WAS, WIPF1, WNT4, XAF1, XRN1, YWHAH, ZAP70, ZBTB32, ZC3HAV1, ZEB1, ZEB2, ZFHX4, ZMAT3, ZNF365, ZNF521, ZNF697, ZNFX1

Column: 12918_2018_530_MOESM1_ESM.xlsx-mod1sub1-x
Genes (17): CCNI, CDS1, CLCN3, FBXW7, FRG1, GAB1, GALNT7, ING2, KLHL2, LRBA, MAP9, NEK1, NUDT9, RAPGEF2, SH3RF1, USP38, WDFY3

Column: 12918_2018_530_MOESM1_ESM.xlsx-mod1sub2-x
Genes (6): ATF4, CBY1, MIF, RPS19BP1, TOMM22, UFD1

Column: 12918_2018_530_MOESM1_ESM.xlsx-mod20sub1-x
Genes (201): AANAT, ABCB7, ACOT8, ACTR2, ACTR3, ACTR5, ACTR6, ADRA1D, ADRB3, ANAPC5, ANKRD2, ARF3, ASB8, ATCAY, ATF1, ATP2B1, ATP5MC2, ATP6V1H, BCL2L10, BLOC1S1, BTG1, CABP2, CABP5, CDK2, CDK4, CHRND, CNOT2, CRHR1, CRHR2, CSH1, CTNNBL1, DCTN2, DDX23, DNAJC14, DNTTIP1, DPH5, DYNC2LI1, DYRK2, EEA1, EEF1B2, EID3, EPS8L3, FBXO11, FCHSD1, FOXD3, FRS2, GJC1, GNAS, GNPTAB, GNS, GPR15, GPR25, GPSM3, GRIK5, HTR1B, INS, KCNAB2, KLC2, KLK9, KRR1, KRTAP2-4, LARP4, LCE3C, LTA, MAPKAPK5, MCEE, MCRS1, MDM2, METAP2, METTL1, MIOX, MON2, MOS, MRPL15, MRPL42, MYH10, NAB2, NCOA5, NDUFA12, NFYB, NR2C1, NUP107, OPHN1, OPRD1, OPRL1, OS9, PA2G4, PAWR, PCBP1, PCBP2, PFDN5, PIP4K2C, POP5, PPP1R12A, PRDM8, PRKAB1, PSMD1, PSMD11, PSPN, PTCH2, PTCRA, PTPN1, RAB21, RAB5B, RCC1, RFC5, RNF34, RNF41, RPL10, RPL10L, RPL12, RPL13A, RPL14, RPL18A, RPL21, RPL23A, RPL24, RPL26, RPL27, RPL27A, RPL29, RPL3, RPL31, RPL32, RPL35, RPL37, RPL37A, RPL39, RPL3L, RPL41, RPL5, RPL6, RPL7A, RPL9, RPLP0, RPLP1, RPLP2, RPN2, RPS10, RPS13, RPS14, RPS15A, RPS18, RPS20, RPS21, RPS24, RPS26, RPS27, RPS29, RPS4X, RPS6, RPS8, RPS9, RPSA, SCYL2, SHMT2, SLC11A2, SLC25A3, SLC30A5, SLC61A1, SMARCD1, SNRPF, SNX12, SPATA2, SSTR3, STAU2, STK4, SUOX, TARBP2, TBC1D15, TCEA1, TCP11L2, TGIF2, TJP2, TMBIM4, TMF1, TMTC3, TNR, TOMM34, TOR1AIP1, TP53INP2, TPT1, TRIM54, TRPV5, TSFM, UBC, UNG, USP15, USP30, VEZT, VPS33A, WASHC4, XPOT, YEATS4, YWHAB, ZC3H10, ZDHHC17, ZFP91, ZNF408, ZNF641, ZNF740

Column: 12918_2018_530_MOESM1_ESM.xlsx-mod21sub1-x
Genes (6): HOXC10, HOXC11, HOXC13, HOXC6, HOXC8, HOXC9

Column: 12918_2018_530_MOESM1_ESM.xlsx-mod22sub1-x
Genes (83): AGR2, AIRE, ALPI, AMBP, APC2, APOB, ARID3A, ATP13A2, BIRC7, C4BPA, CGA, CORO7, CSK, DBF4B, DGKZ, DHRS2, DIP2A, DPP9, EEF1A2, EGFL7, ENO3, ETV3, F2, FBXL19, FCMR, FGFR4, FZR1, G6PD, GATA3, HBG1, HBZ, HDAC10, HSF4, HYOU1, IGF2, IRX4, KIFC3, LBP, LIME1, LMX1B, LRRC59, LZTR1, MADD, MAFK, MAPT, MYO1G, NCOA2, NOL6, NOS3, NUP188, ORM1, ORM2, PGF, PHETA1, PIAS4, PKMYT1, PRPF19, PRR3, PTK2B, RAB26, RAD9A, RALB, REXO1, RIPOR1, ROPN1, SARDH, SCEL, SHD, SLC29A2, SLC9A5, SPIN1, STIM2, SYT3, TFF1, TFR2, TMEM171, TOP3B, TRAPPC14, TRIM10, TRIM3, TTR, UPK1B, ZSCAN22

Column: 12918_2018_530_MOESM1_ESM.xlsx-mod23sub1-x
Genes (92): ABCB1, ABR, ABTB2, ADARB1, ADRA1B, AGPAT3, AKAP12, ANXA2, ANXA5, ARHGDIB, ATG7, ATP2B4, ATP6V0D2, BAHCC1, BCAT1, BMX, BTG2, CAD, CARD11, CCDC8, CD19, CD40LG, CD83, CHST10, COMTD1, CSNK1E, CSTB, CYSLTR1, DUSP6, EBF4, ENAH, ETV4, ETV5, FMOD, FZD5, GLUL, GNA15, GP1BA, GPRIN2, HAAO, IER2, IFNAR2, IFNGR2, IGF1R, IGF2BP2, IL6R, INPP1, IRS1, JUN, KIF3C, LAMC1, LIMS2, LMNA, LRIG1, LSS, MAFF, MAP3K14, MFGE8, MLPH, MSX2, MVP, MYL6B, NFIL3, NFKB1, NOTCH4, NPNT, NUAK2, PFKM, POLD4, PRDM16, PREX1, PRMT2, PTCH1, PTTG1IP, PZP, RSPO3, SPEG, SPRED2, SPRY1, SPRY2, SQSTM1, SREBF1, TAL1, THBS3, TMCC2, TMEM100, TRIM47, VEGFC, WBP1, ZC3HAV1, ZNF281, ZNF286A

Column: 12918_2018_530_MOESM1_ESM.xlsx-mod23sub2-x
Genes (10): ADAMTS4, BMP4, CACNA1G, FZD1, GUCY1A1, MARCKS, RGS16, SCG2, SDC2, TDO2

Column: 12918_2018_530_MOESM1_ESM.xlsx-mod24sub1-x
Genes (70): ABI2, ACVR1, ADSS2, ARID4B, ARL6IP6, ARV1, BMPR2, CEP170, COG2, CYP20A1, DDX18, DNAJC10, DYNC1I2, EGLN1, EPRS1, FASTKD2, FBXO28, GCA, GGPS1, GNPAT, GTF3C3, H3-3A, HAT1, HIBCH, HSPD1, HSPE1, HYCC2, IARS2, KCTD18, KCTD3, LANCL1, MARS2, MIA3, MTX2, NDUFB3, NFE2L2, NIF3L1, NUP133, NUP35, NVL, ORMDL1, OTUD3, PPIG, PPIL3, PRKRA, PSMD14, RAB3GAP2, RBM34, RBM45, RCOR3, RHOU, RRP15, SCCPDH, SCYL3, SRRM1, SSB, SUMO1, TAF1A, TARBP1, THRAP3, TLK1, TRAK2, TRIM11, UBE2E3, USP37, WDFY1, WDR12, WDR26, ZC3H15, ZC3H8

Column: 12918_2018_530_MOESM1_ESM.xlsx-mod25sub1-x
Genes (1193): AAMP, AARS1, AARSD1, ABCC1, ABCD1, ABCE1, ABCF3, ACAD8, ACAD9, ACADVL, ACD, ACIN1, ACLY, ACOT8, ACOX1, ACP2, ACTR5, ACTR6, ACTR8, ADH5, ADIPOR1, ADISSP, ADPRS, AEBP2, AHCTF1, AHCY, AK2, AKAP11, AKAP13, AKAP8L, AKR1B1, AKT1, AKT1S1, ALAS1, ALDH16A1, ALG5, ALKBH2, AMPD2, ANAPC10, ANAPC5, ANKDD1A, ANKFY1, ANKIB1, ANKRD40, AP1B1, AP1G1, AP1M1, AP2A1, AP2M1, AP3D1, AP4E1, APEX1, APLP2, APPBP2, APPL1, APRT, ARCN1, ARFGAP3, ARFGEF1, ARFGEF3, ARHGAP27, ARHGDIA, ARK2N, ARL1, ARL2BP, ARL5A, ARL6IP1, ARMC6, ARMC7, ARRB1, ASCC2, ASPSCR1, ATF1, ATF4, ATG2A, ATG4B, ATG4D, ATG7, ATP5F1A, ATP5F1B, ATP5MC1, ATP5MG, ATP6V0A1, ATP6V0D1, ATP6V1H, ATXN10, AUP1, B3GAT3, BAIAP2, BANF1, BANP, BCAP31, BCAR1, BCAS3, BCL2L1, BCL2L13, BCL7C, BCL9L, BCR, BDP1, BFAR, BIRC2, BKGD, BMPR2, BNIP1, BORCS6, BPTF, BRD1, BRD2, BRD3, BRD4, BRME1, BRMS1, BRPF1, BRWD1, BSCL2, BTBD2, BUD13, C1orf174, CA12, CAB39L, CABIN1, CALCOCO2, CAPN1, CAPNS1, CAPRIN1, CARM1, CARS1, CBX1, CBX6, CBX8, CBY1, CCDC124, CCDC47, CCDC59, CCDC86, CCDC87, CCDC90B, CCNI, CCNL1, CCNL2, CD63, CD9, CDC37, CDK10, CDK4, CDK5RAP1, CDKN2AIP, CENATAC, CENPT, CEP164, CEP290, CERK, CFI, CHD4, CHMP1A, CHMP6, CHPF, CIAO2B, CIAPIN1, CIRBP, CISH, CIZ1, CKAP4, CLASP2, CLIP1, CLN3, CLPTM1, CLPTM1L, CLTC, CNDP2, CNN3, CNOT1, CNOT12, CNOT3, CNOT6L, CNP, CNTROB, COASY, COG1, COG4, COG8, COIL, COMMD6, COMMD7, COMT, COPE, COPS7A, COPS7B, COQ9, CORO1B, COX11, COX4I1, CPEB4, CPNE1, CPNE3, CPOX, CPT1B, CPVL, CREB1, CREBBP, CRK, CRKL, CRLS1, CRNKL1, CROCC, CS, CSNK1D, CSNK1G2, CSNK2A1, CSNK2A2, CTBP1, CTDP1, CTNNBL1, CTPS2, CTSA, CTSD, CTTNBP2NL, CUEDC2, CUL4A, CUL5, CWC15, CWF19L1, CWF19L2, CXXC1, CXXC5, CYB561, CYB5A, CYBC1, DAPK1, DAPK3, DBNL, DCK, DCTN1, DCTN2, DCTN5, DCUN1D2, DCUN1D5, DCXR, DDB1, DDR1, DDX10, DDX19A, DDX19B, DDX23, DDX24, DDX27, DDX28, DDX42, DDX47, DDX49, DDX5, DDX54, DDX56, DECR1, DERA, DFFA, DFFB, DGCR6L, DGCR8, DGKD, DHDDS, DHODH, DHX16, DHX33, DHX38, DHX40, DHX8, DIABLO, DIAPH1, DIP2A, DIS3, DLAT, DLG1, DLGAP4, DMAP1, DNAAF10, DNAJA4, DNAJB14, DNAJB2, DNAJB9, DNAJC11, DNAJC3, DNAL4, DNMBP, DNPEP, DNTTIP1, DOCK7, DOHH, DPP9, DRC4, DRG1, DRG2, DSTN, DTX2, DUS3L, DUSP3, DVL1, DVL2, DVL3, DYNC1LI1, DYNC1LI2, EDC4, EED, EEF2, EFNA3, EFTUD2, EGLN2, EHMT2, EIF2B4, EIF2S1, EIF3D, EIF4E, EIF4G1, EIF5A, EIPR1, ELAC2, ELF1, ELOVL1, ELP1, EMG1, ENOPH1, ENOX2, EP300, EP400, EPHB4, EPHB6, EPN1, EPN3, EPS15L1, ERCC4, ERGIC3, ESS2, EVC2, EVI5, EVI5L, EWSR1, EXOC3, EXOC5, EXOC7, EXOSC7, EXOSC8, EXOSC9, F7, FAAP100, FAM32A, FAM3A, FAM3C, FAM43A, FAM50A, FARP2, FARSA, FASN, FASTKD2, FBXL15, FBXO31, FBXO42, FBXW11, FBXW9, FDX1, FECH, FGFR1OP2, FHOD1, FIBP, FKBP4, FKBPL, FLII, FN3KRP, FNBP1L, FNBP4, FNDC3A, FOXK2, FOXN2, FOXO1, FRAT1, FRS2, FRYL, FTSJ1, FUS, FXR2, FYRD1, FYTTD1, FZD6, FZR1, GABARAP, GADD45GIP1, GALE, GALK1, GALNS, GANAB, GAPVD1, GAS2L1, GBA2, GCN1, GCSH, GDPD1, GEMIN5, GEMIN6, GGA3, GLG1, GLOD4, GLRX2, GMPPA, GMPPB, GNA11, GNA13, GNB1, GNB2, GNL3, GNPDA1, GOLGA4, GOLIM4, GOT2, GPS1, GPS2, GPX4, GRB2, GRPEL1, GRWD1, GSPT1, GSTCD, GTF2F1, GTF2F2, GTF2H3, GTF2H4, GTF2IRD1, GTF3C2, GTPBP1, GTPBP3, GZF1, H3-3B, H3-4, H3C14, H3C3, H4C13, H4C3, HAPSTR1, HDAC10, HDAC5, HDGF, HEATR6, HECTD3, HELZ, HERPUD1, HEXD, HEXIM2, HHEX, HIF1AN, HIGD2A, HINT1, HIPK1, HM13, HMBS, HMG20B, HNRNPL, HOOK1, HOOK2, HPCA, HPCAL1, HS1BP3, HSCB, HSDL2, HSPA8, HSPBP1, HSPE1, HSPH1, HYCC2, HYLS1, HYOU1, ICAM2, IDE, IDH3B, IDH3G, IFRD2, IFT70A, IKBKG, IMPACT, ING2, ING4, INPPL1, INTS11, INTS2, INTS5, INVS, IPO13, IPO4, IQSEC1, IRF3, ISOC2, ITGA3, ITGA7, ITIH4, JAGN1, JAK1, JMJD6, JOSD2, KBTBD6, KBTBD7, KCTD13, KCTD5, KCTD6, KIF3B, KLHDC4, KLHL18, KLHL22, KMT5C, KPNA3, KRI1, KRT18, KRT8, KRT83, KRT86, KYNU, LAMP1, LARP1, LCMT1, LDB1, LDHA, LETM1, LIMD1, LIMK2, LIMS1, LLGL2, LNX1, LNX2, LONP1, LRP6, LRRC41, LRRC45, LSM4, LSS, LTBR, LYPLA1, LYPLA2, LYRM4, LZTR1, LZTS2, MACF1, MAP1S, MAP2K2, MAP2K7, MAP3K3, MAP4K2, MAPKAP1, MAPKAPK2, MARK2, MAST3, MAT2A, MATR3, MAZ, MBD1, MBD3, MBP, MBTPS1, MCM9, MCOLN1, MCRS1, ME1, MED12, MED13, MED15, MED16, MED17, MED21, MED25, MED31, MED4, MEF2B, MEN1, METAP2, METTL8, MGAT4B, MIB2, MIER1, MIF, MKKS, MKNK1, MKNK2, MKS1, MLH1, MLLT1, MLX, MMS19, MPHOSPH6, MPHOSPH8, MRE11, MRM3, MRPL19, MRPL20, MRPL27, MRPL35, MRPL36, MRPL4, MRPL42, MRPL44, MRPL49, MRPL51, MRPL52, MRPL58, MRPS26, MRPS31, MRTFA, MRTO4, MST1, MTCH2, MTCP1, MTF1, MTMR14, MTMR4, MTMR6, MVD, MYBBP1A, MYD88, MYL6, MYO15B, MYO5A, N4BP3, NADK, NAGK, NAGLU, NAGPA, NANP, NAP1L1, NAPA, NAT9, NBN, NBPF3, NCAPH2, NCLN, NCOA2, NCOR1, NDEL1, NDFIP2, NDUFA10, NDUFA11, NDUFA12, NDUFA6, NDUFA9, NDUFB3, NDUFS3, NDUFS5, NDUFS6, NDUFS7, NDUFS8, NDUFV1, NECAP1, NEDD4L, NENF, NF2, NFAT5, NFATC3, NFIC, NFKBIL1, NGLY1, NHSL3, NIF3L1, NKAPD1, NKIRAS2, NOB1, NOC2L, NOL6, NOL8, NOMO1, NPAT, NPLOC4, NPM1, NPM2, NPR2, NR1H2, NRBP1, NRL, NSD2, NSF, NSFL1C, NSUN2, NUBP1, NUCB1, NUDC, NUDT15, NUDT21, NUFIP1, NUP188, NUP37, NUP50, NUP58, NUP88, NXT1, OGDH, OS9, OTUB1, OTUD4, OXSR1, P2RX4, P4HB, PA2G4, PACS1, PACSIN2, PAFAH1B1, PAFAH1B2, PALB2, PANK4, PANX1, PARD6A, PARN, PAWR, PBRM1, PCGF1, PCID2, PCNT, PCYT2, PDCD6, PDE4A, PDE6D, PDK2, PDS5A, PEDS1, PEF1, PES1, PEX16, PFDN1, PFKL, PGD, PGM2, PHAF1, PHB1, PHB2, PHC2, PHF11, PHGDH, PI4K2A, PI4KA, PIAS4, PICALM, PICK1, PIGO, PIGS, PIH1D1, PINK1, PISD, PKD1, PLCB3, PLD1, PLD2, PLD3, PLEKHJ1, PLRG1, PLXNB2, PMM1, PMM2, PNKP, PNRC2, POLD2, POLDIP3, POLG2, POLI, POLL, POLR1D, POLR2A, POLR2C, POLR2E, POLR2G, POLR3E, POLR3F, POLR3H, POMGNT1, PPA2, PPARGC1B, PPAT, PPIG, PPIL2, PPM1D, PPP1CA, PPP1R11, PPP1R12A, PPP1R12C, PPP1R3D, PPP1R7, PPP1R9B, PPP2R1A, PPP2R5A, PPP2R5B, PPP4C, PPP4R2, PPP5C, PPRC1, PRCP, PRKACA, PRKAR1A, PRKCA, PRKCI, PRKCSH, PRKD2, PRMT1, PRMT7, PRNP, PRPF31, PRPF8, PSMA3, PSMB5, PSMC5, PSMD12, PSME3, PSPC1, PTBP1, PTGR3, PTOV1, PTPMT1, PTPRF, PTRH2, PTS, PUSL1, PYCR1, QDPR, QTRT2, RAB11B, RAB11FIP2, RAB17, RAB1B, RAB21, RAB2A, RAB4B, RAB5A, RAB5C, RAB7A, RAB8A, RABIF, RAC3, RACK1, RAD9A, RALY, RANBP10, RANBP3, RANGAP1, RAPGEF1, RBBP5, RBBP6, RBM12B, RBM19, RBM26, RBM7, RC3H1, RCBTB1, RDH13, RDH5, RECQL5, REL, RELCH, RER1, REST, RETSAT, REXO2, RFXAP, RHOH, RHOT1, RNF185, RNF19A, RNF25, RNF26, RNF41, RNF5, RNF6, RNMT, RORA, RPL13, RPL18A, RPL37, RPL38, RPL39, RPLP1, RPP14, RPS16, RPS19BP1, RPS21, RPS25, RPS26, RPS6KB1, RPS9, RPUSD3, RRBP1, RREB1, RRP12, RRP9, RSL1D1, RTRAF, RUVBL1, RUVBL2, RYBP, SAFB, SAFB2, SAP18, SAP30BP, SBF1, SBNO1, SCMH1, SCNN1D, SCYL1, SCYL2, SDF4, SDHA, SEC13, SEC23B, SEC24A, SEC24B, SEC31B, SERPINB6, SET, SETD6, SETDB2, SF1, SF3B2, SFI1, SGK3, SGSM3, SGTA, SH3GL1, SH3GLB1, SHKBP1, SHLD1, SHQ1, SIRAL1, SIRT6, SIRT7, SIX5, SKIC2, SLAIN2, SLC1A5, SLC25A1, SLC25A10, SLC25A15, SLC25A17, SLC25A3, SLC31A1, SLC35B1, SLC3A2, SLC9A1, SLMAP, SMAD2, SMAD4, SMAD5, SMARCA4, SMARCA5, SMARCAD1, SMARCB1, SMARCC1, SMARCD2, SMG1, SMG6, SMURF2, SNAP29, SNF8, SNRPB, SNRPD2, SNRPD3, SNRPE, SNTB2, SNX11, SNX21, SON, SP2, SPAG1, SPAG9, SPATS2, SPG7, SPOP, SPTAN1, SREBF2, SRP68, SRP72, SSU72, ST13, STAG2, STAU2, STEEP1, STIP1, STK11, STK24, STK25, STOML2, STRAP, STX17, STX2, STX4, STX6, STXBP2, SUFU, SUPT4H1, SVBP, SYF2, SYNE2, SYNJ1, SYVN1, TAF1, TAF1L, TAF3, TAOK1, TARBP2, TAX1BP3, TBC1D15, TBC1D17, TBC1D22A, TBC1D4, TBCD, TBL3, TCAF1, TCEA1, TCF20, TCF25, TDRD3, TEAD1, TERF2, TERF2IP, TEX2, TFE3, TFIP11, TGFBRAP1, THAP11, THAP6, THAP7, THOC2, THOC5, THOC7, THRAP3, THUMPD1, TIMM17B, TIMM44, TKT, TLCD3A, TLE5, TLK2, TMED5, TMEM109, TMEM126B, TMEM25, TMEM33, TMEM41A, TMEM67, TMF1, TMOD2, TMTC4, TNFSF10, TNPO2, TNRC6A, TNS2, TOB1, TOM1, TOM1L1, TOMM22, TOP2B, TOP3B, TP53INP1, TPD52, TPRKB, TRADD, TRAF7, TRAK2, TRAP1, TRAPPC1, TRAPPC14, TRIM13, TRIM26, TRIM28, TRIM37, TRIM44, TRIM52, TRIOBP, TRIP12, TRIR, TRMT1, TRMT6, TRPC4AP, TRPV1, TSC22D1, TSEN54, TSHZ1, TSLIG1, TSLIG3A, TSPAN17, TTC19, TTC9C, TUBG1, TUBGCP2, TUBGCP3, TUBGCP6, TULP3, TUT1, TWSG1, TXLNA, TXN2, TXNDC11, TXNL1, TXNL4B, TYK2, U2AF2, UBA52, UBE2D3, UBE2F, UBE2L3, UBE2M, UBE2N, UBE2O, UBE2W, UBE4A, UBL4A, UBN1, UBP1, UBR4, UFD1, UIMC1, UMPS, UNC13D, UNC93B1, USP10, USP28, USP30, USP32, USP37, USP4, USP5, USP7, UTP14A, UTP14C, UTP3, VAC14, VAMP3, VARS1, VCF1, VCP, VIRMA, VPS11, VPS25, VPS26B, VPS29, VPS33A, VPS37C, VPS4A, VPS4B, VRK3, WASF2, WASHC3, WBP4, WDFY1, WDR18, WDR59, WDR7, WWP2, XAB2, XPO6, XRCC6, XRN1, YAP1, YIPF2, YJU2, YWHAB, YWHAE, YWHAH, YY1, ZBED4, ZBTB16, ZBTB43, ZBTB44, ZBTB48, ZBTB5, ZC3H13, ZC3H15, ZC3H7B, ZCCHC17, ZDHHC7, ZGPAT, ZMYM2, ZMYM3, ZNF124, ZNF202, ZNF335, ZNF341, ZNF384, ZNF407, ZNF414, ZNF490, ZNF513, ZNF593, ZNF598, ZNF622, ZNF641, ZNF646, ZNF74, ZNF740, ZNF76, ZNHIT2, ZNRD2, ZNRF1, ZRANB2, ZRSR2, ZW10
